Gene lists read by software from the paper's tables and supplementary files (Rummagene). Names were converted to human gene symbols, whatever the organism studied; row order is not kept.

Genes (2476): FECH, TALDO1, SLC16A3, MCM3, SMCHD1, NUP62, CCT3, WARS1, DLGAP1, TBCB, GDI1, GNAS, LIMA1, RPS9, CDK17, HDAC1, MAP2K3, LLGL1, RPAP1, LRRC40, MRTO4, SREK1IP1, RPL24, KIF11, CIRBP, CAPN2, MRPL48, STK39, PLEKHA5, ERH, MEA1, MRPS18B, CASP6, DDX54, SF3A3, ANKRD28, EHBP1L1, SIPA1L3, MAD2L1, COASY, FLNC, PLAT, VAC14, NT5DC2, TGFB1I1, DBI, TTLL12, GAA, CHORDC1, GOT1, TMED10, SYNE2, PHF14, TNS1, DCAF11, THOC6, HNRNPL, DLC1, HAUS6, SUPT6H, PPP2R3A, CNOT12, CAT, TNRC6A, EIF3I, TOP2B, LUC7L3, CDKN2AIP, GPSM1, MRGBP, H1-2, TIMM50, FASN, ROCK1, AKR1A1, SEC24C, FKBP8, ARGLU1, BAG2, HSPBP1, SUGP2, HEBP1, ATRX, TES, PSMC2, PGM3, CWF19L2, NUP98, ACO1, DSG2, AP3B1, STUB1, MAP2K2, CAPNS1, NOP2, ACOT8, ANLN, AP2B1, NFX1, PAFAH1B1, AKAP17A, UBE2K, ZNF185, MSH2, PDS5B, RSF1, NEK9, ARAF, RPS20, PLEKHA7, CAPN5, HYOU1, TRIM32, RPL38, UBE2L3, NDC80, BASP1, MSH6, CDKAL1, PSMC4, SRSF6, MRPL19, CC2D2B, GMPPB, YWHAQ, SPECC1L, PPA2, IQGAP3, DPYD, MASTL, CNTNAP1, TRAFD1, PGAM5, SKIC2, NOL7, PHF2, RPL36, TMOD3, MTCL2, RAB3GAP1, NEURL4, RPL10, PTCD3, NUDCD3, CORO1B, PRRC2C, USP47, MADD, EFTUD2, PCMT1, HMGB3, GLG1, BIN1, AK2, DNAJB6, LYPLA2, TPT1, PTPN14, MOV10, VAMP5, RBFOX2, OGT, APOBEC3B, MPRIP, DPP3, CUL4A, AHSA1, HSPH1, NECAP2, GTF2F1, TUBA4A, WDR59, GIT1, TFRC, RABGAP1, HELZ2, MALT1, EXOSC1, RPE, GPS1, IDH2, GLRX3, SPTY2D1, ZNF512, ATL3, RHOA, KNTC1, MDH2, NMT2, SMU1, GFPT1, TRIP4, SPTLC1, ARK2N, RPL11, IRS2, CUL2, EEA1, MRPL20, YAP1, PHB1, ACSL1, ANAPC1, CHD1, COL4A3, CAV1, WDR7, FRG1, RAPH1, TUBGCP3, PHF6, SERF2, VPS35, RAB11FIP5, UFL1, DCUN1D1, SERPINH1, EIF2AK2, DGKA, FTSJ3, BBS9, MRPL30, UTP23, LIMD1, HEXIM1, SUGT1, LRRC59, FAM111A, EIF2D, CAND1, PDLIM5, NPM3, CTSB, AP5Z1, PA2G4, MRPL28, BICD2, CAD, LACTB, PHLDB1, RSL24D1, TRA2B, EPB41L2, DBN1, CDK9, SFPQ, COPS6, NDRG1, ACTN4, SEC24A, TUBB3, VPS39, IRF2BPL, ATM, CAB39, DYNC2I1, REEP5, ARFGAP2, RBPMS, LRP1, PSAP, CDK1, EPB41L3, USP16, CCND1, XTBD1, EIF3K, GFPT2, EXOSC9, WDR5, MYOF, TRIM38, MIOS, BRIX1, RAB14, PRDX4, RALY, ERLIN2, UGGT1, PRDX5, TMEM106B, WDR35, KHDRBS1, TSC22D1, IGHMBP2, VPS16, AP3D1, H1-3, SSBP1, CSNK2B, SS18L1, MDH1, PLD3, TPM1, LRBA, PRUNE2, PSMD9, ARID1A, DDX1, POLR3B, PAK3, ZRANB2, TFB1M, OCRL, DHX15, MKI67, H2AX, H1-4, THUMPD1, DUT, JAK1, IARS2, CCAR1, SEPTIN9, PRRC2A, MRPS31, CPNE7, SPC25, LTN1, EIF3H, ASMTL, UAP1, MYO1E, NUDT4, EEF2, MRPL50, BOP1, CCDC38, MTAP, RPS2, ITGB5, HACL2, ZSCAN20, PSMG2, AKR1B1, PFN1, ERC1, PRKRA, VTA1, NUDC, SRPK2, PSMD2, HLA-A, PRKAA1, UBASH3B, RPL9, UBA2, PDLIM7, MRPL21, GEMIN4, TMSB4X, BUD13, OTUD7A, PPP2R2A, GMDS, SRSF7, GSK3B, CNOT3, PDHA1, PRSS23, DIABLO, PURB, ZFC3H1, PPP1R9B, DDX39B, KARS1, TWF2, PCNA, EHD1, SRSF9, ITGA2, PSMA5, DDX21, KRT10, H2AZ1, PSMC6, POLR2L, C1QBP, SNTB2, ATP6V1B2, MYH9, ARHGDIA, RPS10, DYNLL2, BAG3, LSM6, CNDP2, ERP29, CEP170, SUPV3L1, QPCTL, DNAJB4, UBE2Z, PYGL, RAD50, LRSAM1, CCDC9, NT5C2, PPIG, RBX1, PCBP1, LSM14A, KRT36, RABL6, KRT16, VPS33A, NUCKS1, MEMO1, COTL1, XRN2, MYL12A, TXNRD1, CHD3, MRPS5, SEC63, LAS1L, ADRM1, WDR43, PFDN1, RPL34, EIF4E, ZNF771, KDM3B, ASPH, CSNK1A1, ARL2, TBC1D10B, AHNAK, TELO2, CHAF1B, ZC3H7B, SYNCRIP, LPCAT2, PLAU, VDAC1, BLVRA, FAM91A1, UBE2N, MRPS23, ADNP, TNRC6C, ZNF512B, METTL13, IFI16, MYO1C, XRCC6, XRCC5, MRPS15, PEAK1, SRBD1, DDX17, ME3, ACTN1, HOOK3, CENPB, LANCL1, ATIC, ACBD3, PRPF31, DDX60, RCN1, DIS3, SEMA3A, RAB11A, SMNDC1, PDCD6, GRWD1, ROCK2, EIF3L, CTR9, GRIPAP1, MACROH2A1, HNRNPU, CNBP, NEU1, CISD1, PUM1, ZMIZ1, WBP2, PAPSS1, HSD17B4, AKAP12, DECR1, IMPA1, KLHL5, ARHGEF28, FLNB, SP3, DCBLD2, TRAF7, LIMCH1, PBK, SVIL, PBRM1, ARAP3, KRI1, PFKM, HSPA9, HECTD1, ZSWIM8, MAT2A, ATXN2, ATP1A1, PKP2, RNF40, FXR2, KRT83, RPSA, KPNA4, HARS1, RPL35A, DLG1, EZR, U2SURP, LMAN1, RANBP1, UTRN, KRT75, EIF4H, CSNK2A2, GTF2I, S100A9, CLIP1, MDN1, LIG3, PRKDC, KIF4A, NKTR, CDC42EP1, UBE2M, ACOT9, LARP1B, GEMIN5, DDX19B, RPL4, RPA2, MAPK3, CLTA, TOP2A, MPG, RPL23A, CDC123, RICTOR, ALB, MRPL2, RPL19, CDK13, FHIP2A, MEX3D, NACA, FKBP10, KRT33B, ENO1, ITPA, PTPN1, AP3M1, NUFIP2, RABGGTB, ILF2, NRP1, HK1, TUBGCP6, ALDH16A1, DNAJC2, MAPRE1, CYB5B, VIM, MKRN1, TARDBP, DHX37, SMARCAL1, SUB1, MARCKS, CDC23, CNOT1, NIBAN2, VPS26A, SLC25A3, CARM1, DHX8, FHOD1, ASCC3, AIFM1, LUC7L, NANS, CKAP5, RRBP1, JUP, ARIH1, MYL6, ZBTB38, PARK7, PAICS, COPB1, PPIL2, TTF1, PLD4, RAB1B, MRPS22, SNRPB2, SEC16A, PML, RBM12, RPS28, KIF5B, CLSTN1, SSR4, CISD3, AIP, RANBP3, TMPO, ATP5PO, POLD3, DLD, PAWR, VPS13C, HINT1, INTS10, RAB7A, ARHGEF40, RAB21, DCTN2, PTMS, KRT6B, TAX1BP3, STAT1, ZNF800, COPS3, LSS, TOP1, PDLIM4, IGF2BP1, ACTG1, CTCF, H2BC18, SNIP1, ESD, MRPS6, ETFB, RANGAP1, GBF1, RYR1, MLEC, IQGAP1, HMGN4, CYFIP1, CAP1, ZNF598, CS, TMED2, SNX9, PTPN23, TCEAL3, EIF3CL, LTA4H, IDH3B, WDR3, DST, NAA15, NQO2, ZNF622, KRT17, TTC28, AURKAIP1, METAP2, DPYSL2, STAM, MTHFD1L, STAG2, REST, MRPS26, PSMA2, KRT8, SACS, CTNND1, CAPZA2, SSRP1, P4HB, BZW1, ATP5F1C, KTN1, HNRNPUL1, PARP9, UPF1, GRB2, BUB1B, ANKRD44, RPS15, PSMB2, DNAJC3, SMARCA5, ADSS1, GGH, RPL37A, COPA, NXF1, HSPD1, PHLDA2, G3BP2, TJP2, GDI2, CHD2, SRRM1, FEN1, CEP55, KDM1A, PRPS1, SMTN, PTGR1, FBLIM1, ATP5MG, SDHA, HSP90AB1, RPL30, REL, YWHAG, SART3, MRPS9, SWAP70, FHL3, PSME1, USP15, PPIP5K2, ZNF281, UBR1, PFDN6, FKBP5, PHF5A, STRAP, LUC7L2, THBS1, ARFGAP3, PPP1CA, PPP4R1, GSDMD, CCT5, COG4, KIFC3, CHMP4B, LOXL2, UBA1, NOP10, CUL7, ETF1, SERPINB6, TRO, YKT6, INPP5K, IFT172, EIF2B3, PYCR2, CAMK2D, DHX30, TTBK2, CCT4, ARID2, PLEC, WDR19, PSMB4, HBB, STAU1, RPS11, BCR, NCBP2, BCAP31, NBR1, KIF1B, MARCKSL1, SEC31A, RARS2, GAPDH, TBC1D15, SAFB2, CAPN1, YY1, PSMC3, TLN1, MOSPD2, RPS12, HNRNPH3, AKT1, HMGA1, RDX, NFXL1, ACAT1, ERAL1, AMPD2, COPG1, ZNF221, DUSP4, PNPLA6, TDRD3, MYO5C, TXLNA, DYNLT2B, FLNA, FGF2, CDC42BPB, FXR1, ZYX, AP2A2, PCBP2, PGAM1, OGA, APPL1, DNAJA4, RCBTB2, MCM4, NFKB1, NCDN, PARP1, CBR4, RPS4X, ACSM3, STAMBP, TPP2, SLC27A1, BAG4, CORO1C, SKIC8, SNRPD2, LDHA, KRT18, SMURF2, PDIA3, HTRA2, RAF1, EIF2B1, SMARCD1, GART, SMC6, LSM2, MEPCE, EIF3F, SEC23B, PJA1, RPL36A, CCDC6, AAMP, ITPRID2, MYO1B, RCC2, IRAK1, TACC2, SF3B3, RPS8, TPM4, RPL8, TIAL1, LTBP3, SCRN3, NUP205, WDR12, MIF, LGALS1, DDX5, PKN1, SCRN1, PIP5K1C, CPEB4, OBI1, CSRP2, NEK7, RNF31, HMGN2, SON, UQCRH, AHSG, DCP1B, CTTN, LDHB, PTGES3, HLA-C, PSMB8, XPOT, PRKCA, DDB1, APOBEC3C, RECQL, APOL2, ZC3H7A, TAB2, PNMA2, TK2, POLR2B, ARCN1, TUBAL3, DNAJC10, RPL26, CDV3, ZNFX1, CPSF7, CALML5, RBMS2, SF3A2, RBM25, TIMP2, PRKAR2A, HM13, MAP7D3, DSP, TSLIG3A, CHKA, DPP9, SAFB, VEPH1, CHLSN, PRXL2A, RPL15, SMARCE1, RAB1A, MSN, RAB5B, DHX36, PGM1, CTPS2, ORMDL2, PDCD5, IFT70A, PRPF38B, PPIL1, DDOST, TBL3, CD44, WDR11, SRP14, C19orf53, GSTO1, ABCF1, EMC6, EIF2A, GRPEL1, PLCB3, MYH10, RRM1, FLII, LMNA, USP9X, TUBA1C, CCN2, DYNLL1, THYN1, NCKAP1, LARP1, ERP44, TRANK1, RRAS, PSMD12, PACSIN2, CNP, ERLIN1, ASCC1, MIDEAS, ERCC6, ERI1, DSTN, PRPF40A, SKIC3, RAD23B, RPS3A, RNMT, EGLN1, ENG, LZTS2, SRRT, PSMA3, CDC5L, FAM168A, PFN3, OGDH, APRT, DHX57, PURA, SHB, DPF2, SPECC1, AIMP2, PCM1, TSN, ITGAV, MAP1B, AASDHPPT, STAT6, MMP14, UTP14A, S100A16, RBM34, WDR1, RPL3, HNRNPH1, RPL21, SYDE1, GOLGA2, ECPAS, PFDN2, RBBP7, RBMS1, TMOD2, CSRP1, SHFL, HSD17B12, APOH, SIRT1, ETHE1, YLPM1, RSRC1, CDC16, SMG9, GNB1, NUDT21, PCBD2, ATP6V1A, GTF3C1, H1-1, PRKAR1A, CKAP2, NUP214, NKRF, DYNC2I2, AKAP13, COL12A1, PSMD11, RBBP6, HP1BP3, PEBP1, CACYBP, LSM14B, EML3, DDX20, HAT1, GTPBP6, ZNF146, NUDT1, SMARCB1, RPL22, RPN2, YTHDC1, RUVBL2, PDCD2L, UBE2E3, TPI1, CHCHD4, PHB2, P4HA1, MCM6, AIMP1, PARVA, POP1, HNRNPA3, SDHB, ZNF268, EBNA1BP2, UBE2O, DCTD, ARL6IP4, GLO1, LRPPRC, TMEM33, PSAT1, SEPTIN10, HNRNPH2, NAP1L4, QSOX1, EXOC4, ADK, NT5E, NARS1, PIP4K2C, MAPKAP1, NHERF1, CYLD, RPL23, FKBP4, TF, UQCRC1, NAP1L1, PSMB5, CNOT10, AFG2B, HSPA12A, PARP2, DDHD2, FASTKD2, DYNC1H1, SLC1A5, HNRNPA0, RPS3, STARD13, RPLP1, DPCD, MRPS11, GSK3A, KHSRP, CCNL1, KIAA1217, PPP6R3, BCAT1, U2AF2, NCBP1, EIF4G3, LGALS3, RAB3GAP2, ZW10, UBE3A, WDR55, SLC2A1, GNL2, PRCP, GBA1, RAB34, MRPS28, MRPL49, TGM2, HOMER3, LMNB1, TBK1, ANKRD17, RIPK1, IPO11, ABLIM3, H2BC11, SFRP1, RPL31, MRPL47, TNRC6B, OPA1, CNN3, UBFD1, ARHGAP18, SSB, RHOT1, RAPGEF2, TMEM87A, MAP3K7, ANKMY2, SP100, RBMX2, TRMT1L, CCT8, EMC1, SLFN5, DPYSL4, CACTIN, CRYZ, RAP1GDS1, NCEH1, GRN, SNX27, GPN1, GIT2, YWHAB, ACTBL2, EDF1, MAPK1, ZNF624, PHKB, TUBG2, HABP4, DYNC1I2, CABLES1, EIF2B5, RBPJ, CHD8, CCDC9B, ZCCHC17, RNPS1, PLOD2, ANKFY1, UNK, GNL3L, SMYD2, KPNA6, DLG5, TRMT112, TCF25, AKAP11, NUDCD2, HNRNPAB, RIPK2, RPS27, ALDH18A1, COPB2, TRAPPC8, MFAP1, CRELD2, PRMT1, EIF4B, IGFBP3, RBM39, FDPS, GMPS, LARP4, RRP9, STAT2, RPL27, EIF2S3, SEC22B, BAZ1B, RRP12, CDIPT, MTHFD1, IPO7, NME1-NME2, PLS3, SH3GL1, ESYT1, MAP1A, HTRA1, PDZRN3, ARHGAP23, OTUB1, SDC1, BTF3, METAP1, TANC1, PITPNA, NCAPG, COPS7A, FUBP1, RBM17, MRPL36, TRIM8, NASP, ATP6V1H, ARMC1, POLD1, ALDOC, SRSF11, PARP4, HSPA4, YTHDF3, TRIM22, EXOSC6, IDE, USP5, DYNC2H1, ADH5, PRDX2, TP53BP1, HGS, KIT, ABCF3, PRPF19, CAPN7, WNK1, PARD3, RPL27A, ITGB1, SDF2, STAT3, PEA15, ARID1B, SECISBP2L, MAP1S, PCMTD1, ZNF638, CPNE3, KRT31, ELP2, UBR4, TSLIG3B, H3-7, OSBPL9, UGDH, MRPS25, PATL1, PDXK, CWC22, TUBA1A, TUBB, LTV1, H1-10, CALD1, NIP7, RRS1, NFKB2, TRIM25, PALLD, TRMT1, PRP4K, CCT2, CALR, FAM120B, EIF2S2, AP2A1, PHIP, ARFGEF1, SEC24B, SHOC2, KIF20B, ACTR2, FERMT1, GCDH, MRPL4, FAM133A, LARS1, CCT7, PRDX6, ANP32B, YARS1, MTPAP, ANXA2, ADAR, TRAP1, AHR, NMT1, PPP6R2, SEC13, NFIB, YME1L1, API5, DNMBP, RIN1, DNAJC8, PLOD1, NOP58, VPS4B, BANF1, FKBP1A, SLC25A22, HSPA8, ATE1, PDIA6, NUP54, PPP1CB, SRP68, PICALM, HK2, WDR33, ARPC2, ARPC5, PHLDA1, WDR26, SHARPIN, DNAJA3, PCNP, TMCC2, GNE, SPATS2, TFG, RNH1, PSMA7, NOM1, GBE1, UBA6, MTMR1, EPHA2, CSTF3, CELF2, CTBP1, DDX24, GNL1, TFAM, MAN2C1, TGFBI, KRT35, ERCC4, ALDH3A2, TLK2, DDX6, NR2F2, ABR, HPCAL1, NUCB2, LGALS3BP, HSPE1, TRIM56, CKS2, CP, SYNJ2, VPS52, WDR76, EPRS1, CIT, TBC1D5, TTC3, HPS5, HMGN1, NMD3, GMPPA, TCP1, HDAC2, SAP18, MBOAT7, AARS1, LPP, POLR3A, HIBCH, LPIN1, SERBP1, CHERP, PDP1, GREM1, MARCHF7, MRPS35, CTSZ, CTNNA1, PFKL, PFKP, TBL2, RRP1B, PPP1R12A, PAFAH1B3, COXFA4, AP2M1, MYBBP1A, CNIH4, HSPA4L, MRPS2, PCMTD2, EIF2AK4, PES1, MYEF2, ZFYVE16, CHD6, BLVRB, BBX, PLIN3, NUP88, USP13, PPP2CA, SCAMP3, RTRAF, ALS2, LRPAP1, SEH1L, GPD2, PARP14, KIF2A, NONO, TOE1, TRIM5, PTPN12, ATAD3A, TMCO1, PSIP1, SCYL1, SMARCA2, LSM7, DYNLT1, CTNNB1, AZGP1, WDR83, KEAP1, RBCK1, BABAM1, ANXA1, RAB6D, SNX5, ZC3HAV1, FN3KRP, ACAP2, ALDOA, XRCC1, STRN4, DARS1, KRT80, TIPRL, KHDRBS3, MCMBP, LYAR, MAST4, AGPS, RFC3, PYGB, AKAP8, TMPRSS13, DTYMK, ILF3, S100A13, TM9SF3, SEMA7A, PHGDH, QDPR, AHCY, SNRNP40, TUBB6, PLRG1, NEMF, PSPC1, CBX5, TOLLIP, LMNB2, PSMA1, SNRPD3, S100A6, DCAF7, DYNC1LI1, FRMD4A, PRICKLE2, TEP1, RAB13, UBTF, ARHGEF18, DEK, NEK2, XPO1, MLH1, ABCE1, PDE1C, SMC2, MAPKBP1, SMYD3, PLAA, RPS18, ANP32A, USO1, IVNS1ABP, IKBKB, PPA1, PLBD2, PRPF4, CCN1, ZCCHC9, PLEKHA2, SMC1A, PIN4, UGGT2, DNPEP, USP10, WDR6, HSPA14, RPS27A, AHNAK2, PRDX3, TRMT61A, GOLGA3, PPID, LUZP1, UBE2L6, GALE, FBN1, MRPL3, SUCLA2, SART1, ANKRD52, SNRPB, NGLY1, SRI, CHD1L, COPS7B, ZC3H15, RUVBL1, FSCN1, EIF6, HEATR1, SEC24D, PABPC4, SEC61A1, NHERF2, MRPS12, NUP160, SRSF3, TXNDC12, SEC23IP, CALU, RPS15A, TUT7, EWSR1, TUFM, FAM171A1, S100A11, DYNC2LI1, GPX1, PIP4K2A, WDHD1, PRDX1, DNAJB11, TCERG1, RPL5, EIF2S1, IGFBP7, MYCBP2, PLOD3, VPS18, HERC2, IFT88, POLR1A, DHX9, NCAPD2, TSC2, GLMN, EGFR, CTTNBP2NL, GLUD1, MTR, RPL29, FYCO1, RPS14, DDX50, ST13, PPIB, BBS7, UXT, XRN1, GET3, CUL3, SLK, HUWE1, SNRNP200, BUB3, FAF2, SLC25A1, ACSL4, FBXO45, PKN2, USP34, TUT4, PSMC5, TXNL1, DNAJC9, TLN2, TRIOBP, SMARCA1, SHMT1, GTPBP2, RBM15, HCFC1, PNPT1, NOP56, TPM2, PSME3, CDK6, RPS7, TAGLN2, MINPP1, RELA, TMED9, TRAM2, ERCC2, DBNL, IGF2R, CLIC1, TUBGCP2, ASL, NUP153, DDX18, FAM120A, UBXN4, CALCOCO2, NPM1, SH3BGRL3, CANX, PRRC2B, PDE5A, PSMD7, NPEPPS, COX4I1, ACYP1, RFC1, NHLRC2, SLC25A11, LARP4B, DNAJA2, COX6B1, CHUK, TRIM68, CDC37, NFIC, TBC1D4, PTPN11, FARS2, PSD3, ENDOG, GALK1, AJUBA, HERC1, PPFIBP2, DNAJB2, AHCYL1, RAB35, EHD2, KRT85, MTDH, DOK1, SNX1, POLDIP3, TECR, YBX1, MOGS, KANK2, RPA1, SUN1, CAPRIN1, ARPC5L, DDX46, EIF4G2, CC2D2A, PDIA4, LZIC, UTP6, FAF1, DR1, KPNB1, LASP1, HSD17B10, RPS29, TRIP6, FABP5, TTC1, VPS11, G3BP1, SPTAN1, SNRPD1, MVP, SAR1A, SRM, MAGED1, APEX1, SRSF1, ARHGAP1, CCP110, CSTF1, DAP3, NUP155, HSPG2, ATP5F1D, ACTL6A, POGZ, ELMO2, SURF6, SHMT2, FIP1L1, NDUFB11, WASF2, SREK1, DNM1L, SF3B1, HNRNPD, ULK1, CPSF2, CSK, SORD, GAK, H1-5, CDC40, SOD1, CUL4B, PSMD4, SLC25A6, MICOS13, ANTXR2, TWF1, MEX3C, EMD, HNRNPF, CYCS, PFDN5, DOCK7, ALDH1A3, MCM5, SH3KBP1, PALM2AKAP2, ASNS, UEVLD, CAPZB, ACP1, NOL11, NRBP1, SND1, CDC27, TRMT2A, FBL, SIN3A, OBSL1, OXSR1, ARL4C, FERMT2, RNF2, RPS13, PPP6C, LRRC47, VCL, DTX3L, EIF3G, NOC2L, RIF1, ZKSCAN3, G6PD, WDTC1, VPS13B, SUPT16H, MCTS1, FAP, PARN, CSDE1, RSBN1L, SORT1, HNRNPR, GBA2, SACK1D, ASAP2, HPRT1, DPYSL3, IQSEC1, PDIA5, RBMX, PPP1R18, SMARCC1, PPP2R2D, ECH1, GPATCH8, POP7, PDGFC, ECI2, IST1, TRIM26, SF3B2, NOC3L, NTMT1, EPM2AIP1, RPLP0, CUL1, NKAP, HSD11B1L, COPS8, RPS23, COPE, CPSF6, DDX51, CIRSR, PSMD14, FARSB, LPXN, DNMT1, KIF14, DDX52, TSR1, CPNE1, RAB5C, TMA7, MRPS14, SNRPE, NCAPH, MAP4K3, CTSC, SEMA3C, ELP3, SPAG9, SF1, NCOA5, VBP1, USP24, EIF3J, ACO2, KIF7, TPD52L2, CAMKK1, YTHDC2, ATG13, MRPL32, PELO, ANXA5, TBCA, EXOC2, SEC23A, SPAG1, GALNT2, BTN2A2, SURF4, NAA50, KRT13, RPL14, TSG101, VPS29, TTC4, PIN1, LRRFIP1, BRD9, RSL1D1, RPL37, TARS1, AAK1, TRNAU1AP, NF1, PRPSAP1, KIF3C, ARFGAP1, S100A10, PPP1R13L, SMC4, MMS19, LAMC1, SLC25A5, POLR1B, PACS1, GRSF1, SFXN3, RCN2, LARP7, SGPL1, PPP4C, TRAPPC9, NOA1, SBF1, RPL35, EIF1AY, SUCLG1, NUCB1, ATP2A2, WFS1, MCCC2, OSBPL3, HSP90B1, CLTB, SRSF5, TIA1, POLR2E, MCM7, RBM27, MCC, TOR4A, EMC2, USP14, ADSL, DNAJC13, SCFD1, RHEB, SZT2, ZC3HC1, NSDHL, SNRPC, PPP5C, BSG, ATP5MC3, TAF15, ELAVL1, NMNAT1, VAPA, CCNK, PIK3R4, PSMD8, RPL6, TBL1XR1, ANXA6, SMAD3, GNL3, TRIO, MRPS24, PCID2, PKM, NUCLEOLIN, TUBB4B, SQSTM1, FTH1, TBC1D2, UQCRC2, PSMB3, SHC1, PNP, SCO2, ALYREF, PAN3, OLFML3, SGTA, GOT2, ARRB2, SORBS3, RB1CC1, PKD1L2, CCT6A, MRPS30, APMAP, PEPD, MTA2, TRIP12, MLF2, NUP85, SIX3, KRT1, RPL26L1, RPN1, GSPT1, RNPEP, BUD31, YWHAH, MT2A, RPS6, RBM12B, THUMPD3, IARS1, RPS25, RNF213, ARL8B, VCAN, SSR3, EPS15L1, PPM1F, NUMA1, PPP2R1A, HERC6, SUN2, CTSA, ACACA, SRSF4, RBM6, TKT, DHX29, MRPS10, PFAS, SMARCD2, ZNF668, UBR2, EIF3A, ABHD14B, SNTB1, CGGBP1, PWP1, TPR, NSUN2, MCM2, DNAJC7, ATP5F1A, SNX6, ATP5IF1, ANXA7, CSE1L, DDX23, SUPT5H, ALDH9A1, WDR36, CAPZA1, RABEP2, ADD1, NR2F1, HMGA2, HMGB1, DERA, KRT5, CTBP2, CEP97, RARS1, USP54, NAGK, GPNMB, RASA1, ZCCHC24, TRIM28, CARD6, GSS, NNT, KRT14, ISG15, PPIF, PPFIBP1, POFUT2, PIP4K2B, BDH2, DECR2, AP1M1, NUDCD1, TXNDC5, EIF4A2, PMPCB, USP7, EEF1A1, ECHS1, HNRNPK, CETN2, RO60, HMGB2, PDAP1, IFT74, SH3BP4, BIRC6, UHRF2, DNAJB1, ZNF609, TNPO1, CSNK1D, RPL36AL, CSTF2T, UBE4B, UBR5, HNRNPA1, C11orf58, PSMB7, ARHGAP29, KIF1A, BAG6, COL4A2, KLC4, PDCD6IP, ANKRD50, NAT10, PRKCSH, COL8A1, IPO8, HSPB1, FN1, DYNLRB1, CCNT2, PGM5, TXNL4A, TTI1, ASCC2, RAI14, MMP2, SDC2, CARS1, HSDL2, BCLAF1, PDCD4, SPATS2L, TBCD, MAGED2, ZC3H18, ACTR1A, CLTC, CAMK2G, YWHAZ, RPS6KA3, IGF2BP2, VEZF1, PEF1, TARS2, EIF4A1, PDCD11, PDS5A, FBN2, LOXL1, MRPL37, STT3A, LAMB1, ITCH, TOMM34, PPM1G, COPS2, SRRM2, ARHGEF12, PSMD3, CAST, CAP2, IPO5, EIF3D, SF3A1, MT1E, SLC16A1, NSF, SNRNP27, MTREX, CKAP4, EDC4, SH3BGRL, SMS, TAGLN, MECP2, FUBP3, CHD4, USP19, PSMA4, SUCLG2, PCBD1, STAU2, GID8, RAB8A, EEF1G, RTN4, CASK, GTPBP1, HNRNPC, GTPBP10, FRMD6, PHLDB2, PSMD13, GOPC, MON2, LMO7, EIF4G1, IGF2BP3, OTUD4, KLHL21, TJP1, PDLIM1, UBL4A, PRPF3, SMARCC2, GNAI2, DCTN4, VCP, SNRNP70, AGL, MBD1, RPL18A, AFAP1, ZCCHC3, SH2D4A, CSTB, MRPL27, EXOSC7, PSMC1, FNDC3A, PXDN, MBNL1, HELZ, DHX16, MSRA, CDC42, TRAF3, RPS16, HNRNPUL2, RCL1, KPNA1, DLST, UACA, CDKN2A, KLHL12, AP1B1, PTBP3, ZC3H4, ZFR, GPHN, CCDC88A, RC3H1, MRPL11, ABCF2, MRPL45, GPATCH1, MARK3, LAMP1, GTPBP4, ARF4, KRT2, STXBP1, NIT2, RANBP2, MAB21L1, GTF3C3, ATXN10, STIP1, PPP6R1, MYLK, PAK1IP1, NCOA7, ACTR3, RPS21, HDLBP, ITGA3, PGD, AFG3L2, SET, AFG2A, PITRM1, CNN2, PHPT1, PSMB1, DNAJA1, ZNF326, EIF3B, VDAC2, ARF6, UMPS, BRPF1, NAV1, ME1, PTK2, HAUS1, MAP4, FLG2, ENO2, HARS2, SNRPA, ATP5F1B, INF2, CSNK2A1, SRGAP1, FKBP3, GTF2F2, IKBKG, MRPS16, RPLP2, HPS6, POLR2F, MVD, ZC3H14, NSFL1C, STAT5A, URI1, UBAP2L, SRPX, PCBP3, SFSWAP, MRPL43, MACO1, PPIA, CYB5R3, GET4, LENG8, KIF5C, PSMD6, MRPS27, NPLOC4, RPAP3, RAMAC, PGM2, RPL10A, AP1G1, EXOSC10, KPNA2, EIF4EBP1, PLCG2, PRPF8, DRG1, ARPC3, FUS, POLR1G, YTHDF2, NCLN, COPS5, HSPA5, MRPS34, HDGF, GSTP1, PNN, EIF5, RPL7A, EIF4A3, ENSA, XPNPEP1, USP40, CMAS, XPC, TNS3, KRT9, ZNF384, CUL5, SERPINB2, POLR2A, RP2, SCP2, NACC1, ALDH6A1, SMAD4, FNDC3B, CTPS1, SLTM, ADO, LYPLAL1, CCDC124, UGP2, THRAP3, NEDD1, IPO9, ANXA11, TMEM237, GAPVD1, MAP7D1, DNAJB14, ACOT7, RNF214, RPL13, NOL6, ATXN2L, IFT57, DVL2, WDR82, DYNC1LI2, RAC2, FH, BMS1, MYL3, SMAD2, HSPA1L, AKAP8L, HADHB, EIF3E, EEF1B2, AMOTL1, STMN1, GLS, MINK1, TCOF1, RHOC, IMPDH2, FKBP9, HIF1AN, FAH, RPL13A, DAZAP1, CLIC4, COPG2, CMPK1, LOX, CFL2, RAVER1, RPL28, DCAF5, HEXB, PRKAG1, PAPSS2, PRPF39, CHMP1B, CCDC80, HLTF, PDHB, IFT54, RAC1, RABEPK, EFHD2, UPF2, RIC8A, RAB2A, PRPF6, MRPL18, PEG10, MAGOHB, TRIM21, DDX39A, FHL2, HSPA2, HTATSF1, NR3C1, OSBPL8, MRPL39, POLR1C, PABPC1, ACTC1, PRMT5, ARF3, PGK1, DCTN1, SMC3, THOP1, RPS19, PPIH, MRPL15, IVD, RPL7, COIL, SUMO2, DHX35, DNM2, IMMT, UBAP2, SLFN14, TPM3, BICC1, SRPK1, CLPTM1, IFIT3, HADHA, DNAJC16, FLOT1, TSPO, UBA7, C1orf35, VPS33B, SLAIN2, NUF2, CRKL, NID2, CLASP2, ACLY, NSRP1, PPP2CB, PFN2, TRA2A, HSP90AA1, ITIH2, RBBP4, NQO1, POLR1E, SRP72, UBR7, RBM28, RABGAP1L, DKC1, BCKDHB, TXN, TMEM43, RSRC2, HERC4, HNRNPA2B1, KLHL22, FTSJ1, MTMR9
Column: elife-39655-supp1.xlsx-HA-WDR34_Pull_downs-Unnamed_6

Paper: PMC6211827 (part 2 of 2)
